Paper: PMC10286346
Source: Rummagene, which extracts columns of genes from supplementary tables. Genes are given as human symbols even where the study used another organism, and not in the table's order.

Column: 12874_2023_Article_1966.pdf-13-Component
Genes (5): C2, C3, C4A, C5, C6
